Paper: PMC3289715
Source: Rummagene, which extracts columns of genes from supplementary tables. Genes are given as human symbols even where the study used another organism, and not in the table's order.

Column: nihms333391.pdf-0-Gene_Symbol; nihms333391.nxml--Gene_Symbol
Caption: protease-serine 3 (TMPRSS3; 2.15-fold) and sulfatase-2 (SULF2; 2.21-fold). CD133+ cells, compared to CD133− cells (**Table 2A**)  Comparison of Reciprocal Relationships between CAF and CD133+ or CD133− Colon Cancer CellsRECEPTOR (Gene Symbol)CXCR4CD74ITGB8FGFR2LIGANDCXCL12MIFVTNFGF ligands 1,2,7,5,13,
Genes (25): ALDH1A3 CD74 CEACAM5 CP CTSS CXCR4 FGFR2 FZD2 IFIH1 IGFBP3 ITGB8 MUC1 MUC4 PLCG2 PPIC PRKAR2B PROM1 PTPRN2 RARRES1 RRM2B SCD5 SMAD7 SULF2 TNFAIP2 UBD

Column: NIHMS333391-supplement-2.doc-0-Gene_Symbol
Caption: products that would confound the data. The list of primers used is shown in **Table 2 of Supplemental Materials**
Genes (44): AFMID ALCAM ALDH1A3 CD74 CEACAM5 COL1A1 COL6A3 CP CTSO CTSS CXCR4 EMP1 FGFR2 FZD2 IFIH1 IGFBP3 IL6R ISL1 ITGB8 KALRN MSI2 MUC1 MUC4 NEDD9 OSBPL10 PI4K2B PLCG2 PLEKHB1 PPIC PRKAR2B PROM1 PTPRN2 RAB2A RARRES1 RRM2B S100A14 SCD5 SMAD7 SMURF2 SPARC SULF2 TNFAIP2 UBD VIL1

Column: nihms333391.nxml--A_CD133_vs_CD133_cells
Genes (7): CD74 CXCL12 CXCR4 FGFR2 ITGB8 MIF VTN

Column: NIHMS333391-supplement-1.doc-0-Gene_Symbol
Caption: cell markers CD44, EpCAM, Lgr5, CD166, CD49b, Bmi1, between the CD133+ and CD133− cells (**Supplemental Table 1**)
Genes (18): ALCAM APC BMI1 CD44 CHEK2 CSK DCC EPCAM KRAS LGR5 MET MLH1 MSH2 MSH6 PTEN RAF1 TGFBR2 TP53
